Paper: PMC5522241
Source: Rummagene, which extracts columns of genes from supplementary tables. Genes are given as human symbols even where the study used another organism, and not in the table's order.

Column: oncotarget-08-41265-s002.xls-Up-regulated-Symbol
Caption: lines (P< 0.001), 1204 up-regulated and 1076 down-regulated in BXPC-3 as compared with PANC-1 (**Supplementary Table 1**)
Genes (1166): SNTB1 RTRAF AGRN CYTH4 NDRG3 EXT1 FCGRT NHS TIMP2 ACO1 SRXN1 TRIM4 ADH1C TEX2 PRRC1 FERMT2 DNAJC15 CIBAR1 ICAM2 ZNF91 PRR5L GMFB FLNA PAM PROCR ITGA5 OXTR KHDRBS3 LDHA GPX2 CSF2RA RBP1 PPIL3 IGFBP5 SMAD6 COCH PMP22 HLA-F WIPI1 CIB2 TAGLN DDAH2 YPEL5 VIM ADM HFE MTSS1 MOXD1 MICU1 TPK1 FGGY SGCB SH3BP4 PFKFB4 PICALM ELOVL1 RAB22A DUOXA2 ANXA2 ANKRD1 DENND3 PDLIM1 PTGER4 PLOD2 LRRC20 TMUB2 COQ2 CDH17 PDIA6 MPP1 IRAK3 CLDN12 GPX8 KIAA1217 AGFG1 RPL39L ING2 IGFBP7 CNTNAP1 MAGEH1 MCUB SLC67A1 TALDO1 TNNT1 CD68 ABCA1 C1S C12orf56 SYNGR3 GDI1 NPAS1 CYB5R1 CYFIP2 SLC25A37 MYO9A LDHB HLA-DMB PRXL2B DENND10 RAB38 EPB41L2 BTG1 MBOAT7 MVB12A BCO1 KLHL29 MSN DBNDD1 PLAT TBC1D19 ALKBH3 CHST15 MMP24 OLFML2A GPX1 POLR3GL SNAPC2 ATRAID CLIC1 ZNF462 ANKRD50 BAMBI TRPV2 DEGS1 PTGFRN CALD1 C12orf75 COL7A1 PROS1 PAAF1 ZNF419 SHROOM2 COPZ2 CBR3 GLRX CD24 SCNN1D DAPK1 CYB561D2 DMC1 YIPF1 PRR36 RGS2 ITM2C FNDC4 TAF9B SORD MMD KIAA0513 PYGL SPRED1 AMOT SPOCD1 TRIM37 BEX4 ITGB1 TMEM91 PRSS21 SPACA6 HEATR6 FAM89B SELP PLTP WHR1 FAM107B RRAS RTN3 HLA-DRA AMT TAGLN2 CADM1 H2BC21 CHPF ATP6AP2 AQP11 PRPH AIDA DCAF7 TECR GPR68 NIBAN1 CALCOCO2 FZD2 RTL8C NRGN SYT11 ANXA10 GRAMD2B FTL TFPI2 PFDN1 NFKBIZ AP2B1 HES6 VCAN FKBP14 MRPL45 BEX2 C6orf141 HKDC1 PCED1B TBC1D9 TMEM59L TMEM132A RRAS2 EFHD1 NUCB2 APPL2 ARMCX1 TSC22D3 GRB14 JUN H1-2 HDGFL3 ALDH1A1 FAM234A PPP1CB SMAP2 QPCT UBLCP1 FKBP10 HOMER2 HHEX TCEA3 PLAAT3 FHL1 CAP2 TBL1X SUCLG2 C1GALT1C1L FIMP1 SPP1 AHCYL1 PCGF2 GLIPR2 CFB RAB9A WFDC1 H2AC6 CITED2 SHISA2 VASH1 BAIAP2L2 PPM1M DIO3 ARMCX6 SLC16A6 GK IL18 PIGN GPRC5C IER3IP1 AMZ2 PITX1 CAPG PLEK2 ZC3H12A DENND6A FAM114A1 IKBIP TCEAL3 PGRMC2 CKAP4 ITPRID2 UBR4 AKR1B1 S100A16 ST3GAL5 KCNN4 ARL16 ACTR10 TNIP3 PJA2 HIF1A DUSP22 DHDH NOSTRIN ENDOD1 PDZK1IP1 UROD CLDN2 ST3GAL1 PSAT1 MYL6 A4GALT C1orf115 MAPRE3 SCPEP1 CAPN5 BABAM2 PLA2G15 SEMA3B MLEC UFSP2 SFRP1 EEF1A2 VCAM1 PCYOX1L MINPP1 HLA-DQB1 ANKRA2 SLC35E2B TSPAN8 SLC2A3 PGD ATPAF1 LITAF EFEMP1 ECM1 MAD2L2 CYP2S1 FAM117B GLS BCAS4 BCL6 NRSN2 DPYSL3 SMIM14 PTGR1 MAP3K1 TTC3 TMEM198 ATP6V0E2 PROM1 CDRT4 GEM SELL XTBD1 KIF3C CHST3 MATN2 FAT1 CXXC5 ARHGEF19 TNFRSF14 NFE2L2 PNMA8A DDX52 HEG1 NT5C3B MSANTD4 ITPRIP GSPT2 CST1 RING1 MN1 GNG2 ABCA9 AKR1B15 NEDD4 KDM5B GPR137B PALLD CNKSR3 CCDC106 PAPSS2 P3H3 PRKRA TMEM163 SOWAHC TNC AP1M1 DEFB1 UGT2B7 EMP3 LMCD1 CDKN1A CTSA MKLN1 SESTD1 TNFAIP1 IRS1 ADARB1 TPST1 ABCC3 VPS37D MRPS21 LIMCH1 PRDM8 MRAP2 PSMD12 RPS6KA5 TMEM51 CFAP418 OTUD1 ADHFE1 NRIP3 NIPAL3 GDPGP1 FOXC2 SAR1A TFAP2C C1R MR1 RAB31 FAHD2B ZNF217 MTMR4 CIB1 QPRT CAVIN1 CD58 PLK2 CD151 ZNF14 BASP1 PMAIP1 RPRD1A PYGB ABRAXAS1 OCEL1 KCTD14 GHDC SLC26A6 EREG CRELD1 BEX3 AP1S2 ACAA2 GPC1 DYNC1LI2 COL4A5 TMEM50B CD99 RGS17 CYP27A1 RAB11FIP5 LY6K TRPC1 EPHX1 SERPINE2 ASAP3 L3HYPDH FADS1 AFAP1L1 IGFBP4 ANO10 TBXAS1 DOP1B HS2ST1 HACD1 CCN1 TCEAL9 NME3 DRAM1 TNFAIP3 TCN1 CD14 JUND TMEM154 VEZF1 ADA SLC5A3 SOX9 SGK1 RNF130 FGF2 CDH2 SLC30A3 SEMA4F IQGAP1 FHOD3 CTSF PELI1 C5orf15 SGCE CBR1 PITRM1 PRCP SCOC WDR72 GALNT5 ZNF615 P3H4 B4GALT6 SYDE1 RAB24 TNFSF10 WSB1 MAP3K7CL ACVR1 AHCYL2 PCYOX1 ZSWIM6 GFPT2 LRRC28 ANXA4 LHFPL6 CYP1B1 SERPINA5 ROBO3 THBS2 STT3A ERGIC3 PPOX CDR2 CYP24A1 FNDC3B CNEP1R1 ZNF22 HPCAL1 SAT1 PGK1 TYMP ALDH2 CCPG1 LAMC1 GNAI2 NNMT STC2 AXL UBASH3B CCNH OSTC SUCNR1 ITGAV NEXN OSGIN1 ESYT2 IFI44L TIMP4 ARL6IP5 IGF1R GCNT3 NOVA1 ARHGAP22 KDELR1 FJX1 HBEGF COL5A1 ELOVL5 VEGFC FEZ1 IL20RB EVA1A HOMER3 SLC30A7 HLA-B CD99L2 G6PC3 CYP3A5 PRSS3 MYO1B NGEF BLVRA NAT14 NALF1 NLGN2 ASMTL COL4A1 MT1F RNF182 PTPRE HS6ST2 USP36 PLA2G4C ATP6V0A1 LPP ZNF277 ARL3 SRPX TMEM54 GPX3 CYP2C18 RAB8B TTYH3 DCBLD2 GLIPR1 PHF10 RGL1 NRP1 ZNF25 SPTSSA NR2F2 MANBA COL8A1 GUSB CRISPLD2 PUDP ZDHHC7 KLHL3 UQCRC1 ZNF358 PRSS23 KIF18B TUSC3 OPN3 CASK LANCL1 MAPRE2 PLD1 BLMH STAM ZKSCAN4 JAG1 NREP TGFBI SHTN1 HLA-DPA1 GPR37 SULF2 GNA13 STK36 RBPMS2 SH3GLB1 PCNX4 MICB HNF1B CALU CYP2J2 CLMP COIL FAH MRI1 GPR162 NMUR2 KIAA1191 SLPI TPGS2 KIF1B PIP4K2A TLCD5 PHGDH RABGGTB TMEM71 TSEN34 PIGU CCBE1 DYNC1H1 ALDH7A1 PPIC ELL2 UNC5A APPBP2 NOTCH3 CORO2A EML4 UAP1 CDK2AP2 ABCA3 TUBB3 CEBPD AGK CFDP1 GABARAPL1 COL6A2 OPTN GLCE CD81 PLPP1 AKR1B10 SKP1 GALNT14 P3H1 AHNAK2 MCOLN2 ANTXR2 FAAP20 TBC1D7 SMG8 CD302 EFNB3 DUSP1 PCMT1 LTBP4 MINDY3 CX3CL1 MT1A DUSP6 TRIM31 GPC6 SELENOF RAB34 IGFBP2 TUBG2 SPOCK1 ZFAND2B SNTA1 CLEC2B LMAN2 ACSL1 RHOB ATP1B1 ARL4C SRGN FOXC1 HTRA1 DPYSL2 GALNT18 EML1 ZYG11B RNASET2 LGALS3 KLHDC8B CFI ALS2 APMAP SMPDL3A TGFBR2 PRMT2 GSTM3 P2RX4 TPM1 ARID5B DUOX2 EIF5A2 CEMIP2 OSGIN2 REEP2 NPAS2 SNAPC1 FLNC FAM241B PTOV1 CPD TUBB2A C17orf58 GJA1 FHIP2A NUDT11 B4GALT4 GALNT4 TMED9 EMILIN2 SERPINA3 GPR137 SV2A ADI1 PAPLN MYLK ZCCHC24 MYH10 IGFBP1 MTAP GLA FAM50B ULBP2 ANTXR1 BCAT1 CDH6 HERC4 LIN7B HLA-DMA SH3BGRL HLA-E NLRP1 ZNF738 ADH1A CMTM3 ZNF426 TGFB1I1 COL4A2 ZSCAN18 ADRA1B CUTC PDZD8 CUEDC1 MT2A PTPRM DNAJC12 FOXL2NB CACNA1H RIT1 DNM1 MXRA7 SNRPN CHST4 GLRB PCSK1N SNCA MCMDC2 GLT8D1 ORMDL1 PBX3 ARSJ GAMT TANC2 NME7 UBTD1 CHST7 STRA6 MIMS2 TSPAN31 MACROH2A2 CCDC136 ENTPD6 HSD17B4 PLD3 MOK MPDZ TYW2 TMEM158 EPHB2 EHD2 TMEM167B CITED4 ZNF549 HSPB8 RBM20 TTC23 SRSF4 HCFC1R1 PPIE QSOX1 SP3 ECI2 CNN3 SLC66A3 SCARB2 SEMA3C CREB3L2 KRT15 CRYZ NT5DC3 LEPROT PALMD CAMLG DNER AP4B1 TMED1 AGR2 TM2D1 TMEM263 PAQR3 PLP2 LRRFIP1 STX2 PIGH KLHDC2 MAP1LC3B GALK1 EDN1 TTL CPA4 ENO2 PLS3 IRX3 AKR1C3 CLIP2 IMPDH1 SYBU EPDR1 S100A6 CD47 UGDH EEIG2 NEU1 MRPS6 SAA4 ST3GAL2 KRT20 TESC SMS CYBRD1 PPP3CB DKK3 DNMT3B SIL1 C14orf132 SMARCA1 VKORC1 CMPK1 ASB9 RO60 B4GAT1 PON2 SHISA5 PFKFB3 THBD CD109 CTSC EDEM2 ZNF614 DOCK10 IGDCC4 GSS CLDN11 MARCKSL1 TMEM120A CD276 DHRS9 GPSM3 PDIA4 ZNF319 VNN2 DENND5A BBS2 FXYD6 FAM149A RRAGD IGSF5 DOCK1 TSHZ3 WDR27 BNIP3 BRSK1 CELSR3 EMC7 RHOU ADK CST3 CXCL1 IGFBP3 TSPAN4 CFLAR LAMC3 GRK5 NPW LGR4 SYT13 MAP7D3 COL13A1 CLSTN1 RABEP1 RPS4Y1 PDLIM3 PPP1R18 SPCS3 GUK1 KLHL35 FNBP1 PERP UIMC1 SQOR TACC1 MXD3 MAGED1 CD40 EGFLAM REEP5 COXFA4L3 SFRP5 FOXA3 PTPRK ADGRL2 HLA-DOA TUBB6 VGF CD74 STK25 B2M THNSL2 CCSER2 MLPH ECHDC2 DUSP3 MGLL SERPINB5 CAMTA1 ATP5F1C SLC4A4 VMP1 RRAGA HLA-DRB3 NAV1 JAM3 KDSR ADPRS HYI SOX4 MAP1B PMM1 IFI16 PNPLA6 EVA1C TMEM101 FLOT1 PTGS2 FBXO8 PUS3 GSDME PLIN2 TM4SF4 UBE2Q2 MCFD2 FAM50A AASS BCAT2 GFPT1 ZFP36L1 NAMPT SMARCA2 CXCL8 CTBS CA12 CSGALNACT1 MEIS1 TUT4 GOLGA8S BIN1 NUDT7 ARFGAP3 FAM3A ADAMTS9 DLL1 LOX ASPH CTSH RIPK2 EIF1 DAB2 XYLT2 GJC1 SLC20A1 ISL1 NPC1 LRFN3 ATP6V0B ILK VNN1 LACTB MT1E STC1 CCN2 NDRG1 GBP2 TMEM169 SHC4 G6PD DHRS7 AGTRAP CLDND1 NONO SLC2A10 DMKN NDRG4 BST2 DPY19L1 KLF6 CAMK1 LAMB1 LHFPL2 CYP2E1 TPM2 ADAP2 ULK1 DNAJC4 NABP1 RAC2 ZNF30 VPS26C BMERB1 LYPD1 PNMA2 CHSY1 TNFRSF11B ARG2 SELENOS CPVL PIP4K2B LIX1L RHOC MLLT11 LRCH2 CPE PHF20 MC1R ITGA3 GLMP CXCL5 JKAMP PCOLCE2 CTSL LCN2 NYNRIN AXIN2 TCEAL8 KIFAP3 SLC16A4 CTHRC1 CLIC4 RAB40B PANX2 TSPAN9 TXNDC12 B4GALNT1 SGPP2 HSBP1 RILPL1 TERF2IP OAZ2 OSTCP2 POGLUT2 RCN3 LAPTM4A USB1 LARP6 PIGK SPATC1L MMP7 UQCC1 CD44 SALL2 HIBADH P4HA2 DUSP19 NMT2 ITGB3 GNAI1 SIRPA PTPRF HOGA1 RFTN1 TUBB2B COMMD7 MAMLD1 KRABD3 PIGC ARHGAP12 GTPBP6 GALNT9 DDX43 SAT2 PPP2R2C SH3RF2 LPAR5 FUT4 DEMA1 TMEM8B TFPI YPEL2 LRIG1 TSPAN33 AKTIP SLFN11 TRIML2 ANXA5 LAMA4 SRC NR1H4 AKR1A1 ABI3BP DPYD KYNU GPAT3 TAP1 PRRX2 PRDX1 AGA NECTIN3 TCEAL4 PNMA3 MYBL1 PRKCA SCARB1 FRMD6 EVL CXCL6 SEC24D RRAD PDGFC FSTL1 CREB1 MFGE8 PLAU USP49 PPARGC1A YIF1A TMEM145 RTN4 ITM2B PECR SLC25A51 ARMC10 EBI3 ISYNA1

Column: oncotarget-08-41265-s002.xls-Down-regulated-Symbol
Caption: lines (P< 0.001), 1204 up-regulated and 1076 down-regulated in BXPC-3 as compared with PANC-1 (**Supplementary Table 1**)
Genes (1011): SLC7A1 RHOT2 DNAAF5 NDUFAF6 NEDD4L MISP RNPS1 SMAD4 CXorf38 PYM1 HMGCS1 PRKAR1B IPO5 FXYD5 SLC3A2 RAD54L HLTF ZC3HAV1 MTO1 KDF1 ZBTB43 CLDN3 EARS2 ARF3 THEM6 SYS1 FKBP4 ACAA1 GTF2F1 ARHGEF35 NUP37 ZNF263 SH2D3A LAMP3 MRPS2 CERS6 HES1 ACTL6A ILF3 PISD CWF19L2 MSMO1 ATP6V0A2 DHRS3 MROH1 PLPBP VASN LMO2 PRIM1 SYTL3 APOBEC3B TARS1 ACER3 SZRD1 RYK COX15 EIF4H EPOP UBE2E2 SPAG1 SPINT2 POLQ IFRD2 MARVELD3 TGFBRAP1 RAD21 PLCE1 XPO7 TP53BP1 LLPH MCM3 SUZ12 HMCES TJP1 KIF4A RHNO1 SHANK3 TFB2M C1QBP DENND2D SETSIP S1PR4 DROSHA CD2BP2 ETS2 HDHD3 MST1R SCD NMRK1 PTPRR PHLDB2 TMEM250 KNOP1 RUVBL1 TLE1 NUFIP2 GDA NEK6 RHOF SLC37A2 ZBED2 ARHGDIB PACSIN3 ITPK1 PAWR MAPKAP1 RMI1 CNOT10 SLC38A10 MPHOSPH8 IPPK ASAP1 USP10 TANC1 CLDN23 GIPC3 SRP68 FNTA CHD4 AGPAT5 C8orf33 CIPC FOXJ2 FOS TXNRD1 ASF1B LRPPRC RAB20 GPR35 NFXL1 FASN GATM TONSL UPK2 KDM6A STK26 RPL22L1 CNOT2 PHF11 ALDH3A2 MLLT6 ALDH3A1 JSRP1 PINX1 GPN2 YARS2 DHRS7B SDCBP2 MDK ANXA9 HDGF WDR81 NOP14 RIPOR1 CPLX1 BICDL2 ZHX2 PRPF6 KLK10 PHLDB1 MPZL2 AAGAB SAPCD2 DHX9 B3GNT2 TRMT61A POLR1C PLSCR1 CA2 PROSER1 LTO1 PCNX3 EPAS1 EXPH5 MTARC1 CD83 TRIB2 UHRF1 MUC1 ENTR1 GTF2F2 MTNAP1 POLR3E TATDN2 GNAQ CMTM7 ZFYVE19 TK1 PRR15L GMPS ST6GALNAC2 PSMD14 AP1M2 ADCK5 CENATAC URM1 SLCO1B3 NELFB ARRDC1 CHMP4C TEK LY6E SNRPD3 CDH3 LRRC8A SMAGP SPR DDIAS SLC27A3 MED4 NDUFV1 SUSD2 IFIT1 PRR5 YJU2 POLM KBTBD11 DONSON PLEKHF1 NFKBIA PGAP4 IVD DOCK9 KIF22 SLC38A1 STRBP SDAD1 PKMYT1 TAF2 THG1L PES1 TEAD2 ERICH1 SF3B3 NFIX GAPVD1 PRPF4 OIP5 COBL ATP6V1B1 RECQL4 TSEN2 PLEKHG6 ARMC7 IQCB1 HERC6 IPO8 NKD2 TBC1D8 FEN1 BSPRY RALBP1 FASTKD4 MTERF3 PARP10 WRN NHLRC2 OSBPL5 CMTM4 BZW2 ZNF707 UROS ISY1 GSDMD PIGW ZCCHC8 OAS3 MLXIPL ATAD2 ZNF165 PNO1 CCDC86 PPAN NR2C2 CHCHD4 AGMAT POLA1 IFFO2 CELF1 OSTF1 EVPL FBXO32 PTPRB CDK4 DHRS2 FAM86B1 PPP1R16A SH3BGRL2 EML3 SACK1H RACGAP1 AGAP1 MILR1 SLC2A8 RGS19 UPK3BL1 PRAG1 FAM3C C2orf15 RFC1 RGMA RSAD2 SNRPB PDE9A REEP6 BRD3 DNPEP UFM1 AFG3L2 CSNK2A3 MOB1A SET ACOT4 TOP1MT NUDT18 WDR18 POLR3B PARL ABTB2 SLC48A1 JDP2 ANKRD11 PLIN4 SUPT16H ESRP1 NLRP2 TMPRSS4 ARL14 KLHL9 SSRP1 STIP1 CTDSPL WDR45B AZIN1 PDCD6 CPSF1 CDCA3 HOXA6 TRIM44 SMU1 PKP4 FBXL18 NCBP1 TOR3A BCCIP CAPN8 KAZALD1 WAPL DUS3L PRPF19 CRBN TRIOBP ARHGAP19 EPHX3 CYC1 AARSD1 N4BP2L2 HOXB2 EMC8 KDM5A ADGRG5 OSBPL10 KATNIP CCNB2 RELB TPRN PPM1H DSCC1 TEAD4 PITPNB PRSS8 CD9 PLEKHA6 RPUSD2 RABL6 MCCC2 EEF2KMT XRCC3 BRIX1 KCTD10 RNF126 PSPC1 PPP2R2A PATL1 ABLIM1 TRNT1 LMNB2 DHRS11 ID3 NR2F6 OBI1 INSIG1 GOLPH3 FUT2 SCG2 PPP1R26 KLK3 DLG1 ANKDD1A ESPN RCC1 B3GNT3 TOB1 CAV1 TNFAIP2 GFUS FAR2 LDLR YDJC TOMM22 IFIH1 ANKLE2 LRG1 WDR74 COPG1 TMC5 VHL MZT1 RNASE4 WDR53 ATF5 STAP2 FBXL2 SURF6 SIPA1 KRT7 JUP WBP1L DCTPP1 PUS1 WDR5 FGD2 DDX10 DAAM1 KDM2A MRPS10 BCL2L2 INPP5D RABGAP1 PRRG2 DDX39B ELF3 TH PHACTR2 BRD1 SLC45A4 ABCE1 CAT SUSD1 UPK3B CDV3 ARMC6 FERMT1 CDC50B FIRRM MCRS1 HGH1 CKAP2 IRAK2 ESRRA ARL5A MCM10 HOXA2 SETMAR TOE1 PPFIBP2 UNC93A SP2 TEX10 OVOL2 TSEN54 CBX5 NUCLEOLIN PPIA MRPL38 PLLP TTC17 TBC1D4 TRAP1 ACACA EAF1 RABEPK MCCC1 KRT18 DENND6B XAF1 OSBPL1A DDX60 NADK2 ERI1 ATG101 TOR1A TMC4 NIP7 NUDC MRE11 TMEM87B LRRC14 RBSN TOP2B GJC2 DYNC2I2 ARPC5L ELMO3 SF3A2 ZNF35 RFX1 DBNL ACADM SUN2 RNF207 MLF2 NOS3 GGCT RAB17 PTPA APEX2 CDK19 NCLN RB1 IRAK1 TOGARAM2 PKN3 PA2G4 EEF2K CACNG6 CAPN1 MGME1 CCDC77 STX19 NEK2 HSD17B12 ELP4 PMEL RPL8 LYAR NEMP1 SLC25A36 SHARPIN CBX4 MTHFD1L ARHGAP30 NUP214 CEP152 PEX5 SEH1L LYPLA1 NUDCD3 CMAS MCM4 LEMD3 LIN9 RARRES1 PCSK9 NCAPD3 GINS4 FCHO1 TJP2 ZNF148 AIMP2 PIR PCNA INTS13 HASPIN GJB2 CDC6 IDI1 GTF2H3 CGAS NUP210 SLC49A4 M6PR VOPP1 MRPS30 MSX1 PCDH7 HNRNPA1 FGD3 ARHGAP39 XAB2 NUP62CL ARID3B CCDC97 OTULIN ARPC4 SOX7 NTSR1 ATG7 LIAT1 TSSC4 RESF1 E2F2 HELLS SEC16A PHF14 SRD5A1 PIM1 PEX6 LYL1 HOOK2 TIMELESS GSR CYTH3 PTK6 GPAA1 FDFT1 GTF3A TMEM125 XPOT WNK1 SDC4 SPATA13 PHF5A FIGNL1 CAMSAP1 TTK THOC1 PARN NCAPD2 DHCR7 NEIL2 FAM110A ERP27 NCS1 LRRFIP2 CANT1 XRCC1 LRRCC1 TNNI2 MKRN2 SLC2A6 ATP2C1 SLC71A2 FAM167A SPECC1 DHCR24 BBX PHLDA3 ZNF664 CSTF2 TMED4 PRKDC NUP85 WDR4 LCP1 EZR VSIR LRATD2 TSFM SEMA3A EFHD2 MAK16 GRHL2 COMMD2 YARS1 CTNNAL1 ZDHHC5 PCSK5 LIAS TRMT5 CNTRL ZDHHC3 SMC3 CAVIN2 PTGES2 LSR MYO6 MARCHF5 TRAF2 TRMO PRMT3 OASL DDX39A SH2D4A NT5E SH3GLB2 DGAT1 MTHFD1 TCIM PSG1 CBLC TBCC KEAP1 NUP42 NAT10 MED22 RFC4 SPOUT1 TUBE1 SGO1 WDR43 DEXI PRKCH DUT CRACDL METTL1 GRB7 DIAPH3 CSRP1 UTP14A ZNF622 UBE2Q1 MCPH1 KRT86 CMTR2 LRP11 MROH6 GTF2E2 COMT SPRYD3 PPL PHLPP1 SQLE POP1 KIAA1671 TIMM44 RTEL1 EBAG9 PRSS22 CHEK2 IFIT2 FARSA SF3B2 AEBP2 C8orf82 BLM SH3PXD2A MAF1 HMGCR MIB2 ZBED4 RAB11FIP1 AIF1L NAXD UBP1 HNRNPAB KIF20B TRIM32 FOXJ1 TRABD2A AUNIP RXRA NUDT15 QSOX2 CDC45 GSK3B NSDHL YEATS4 CDCA7L UNG LACTB2 SLC35F2 CGN GLB1L2 DTX3L SUGT1 GART MPRIP BRI3BP RSL1D1 PEPD CHEK1 CYP26B1 RBM26 NR1H3 GSE1 AMDHD2 SLBP PTGES IFIT3 SYTL1 HPDL SSPN KNSTRN PROM2 DNASE2 ADISSP LAP3 EXOSC2 MAPK15 NAA35 MCM2 PYROXD1 KLHL42 PHACTR3 IRF7 AQP5 PPP6R3 XK CDC14B POLD2 ST14 HMMR PSMD6 RBM42 PALB2 DDX27 TMEM87A TRIM25 PGGHG RERG RAB26 FANCD2 TIMCC NEURL3 JUNB EFNB1 FAM120AOS RSRC1 DDX18 GLE1 PDS5A GTF3C5 ODF2 SHMT2 HSH2D EPRS1 MUC20 RAB25 FERRY3 EIPR1 SPINT1 CEP72 DDX54 LAS1L TRAK1 EPHA1 CUL5 SLTM ZDHHC23 FOXO1 NMI CDCA2 SRRD UBE2J1 TMT1B SGTA MIPEP ID1 ABITRAM MRPS25 PLCXD1 CENPK SLC16A5 LRRC58 STAT6 SLC35A1 SLC25A19 CHST13 CHRAC1 MBD6 AGPAT2 LSS UBE2K LTV1 UCP2 SLC27A2 CLN6 RGCC CMTM8 ABHD10 MSRA TPX2 AKAP10 ZNF296 MTFR2 RASEF ACTRT3 MRRF CDS1 ZNF318 IL20RA THOP1 SLC45A3 RAB21 MVD NOP56 IARS1 CSNK2A1 TIPARP TICAM1 DERL1 PAX6 ZMYND19 DCLK1 ELP3 NAT9 FBXL6 SLC19A1 RITA1 GMEB2 RFC3 TOM1L2 LRRC56 TULP3 SRGAP1 PLEKHA7 GPRC5A PKP2 DUSP26 MTA2 SERINC2 TICRR SOCS2 TTI2 TAPBPL DFFA ANO1 PRIM2 WASHC5 ADRM1 C6orf15 ITFG2 SUCLA2 SNAP29 EXOSC8 GRPEL1 TPRA1 ANKMY2 HEATR1 DKC1 DNM1L SEC14L1 TBC1D14 AHSA1 ELAPOR2 RRS1 DBR1 RAD23B DHX37 XRCC6 SCNN1G USP18 MAPKAPK5 HNRNPUL1 PSPH NIPA2 SLC1A3 UBE2G2 KLF2 NCCRP1 JPH1 CDK2 MMACHC CHKA BRMS1 ADRB2 GPR87 OAS1 ZNF696 KLK11 ADAP1 SNRNP40 SLC44A3 ASH2L RHOT1 RRP12 BID SEPHS1 BIRC5 ALKBH6 AMER1 PLK4 ETNK1 NUBP1 DRG1 FBXO21 DENND11 PRICKLE1 TFDP1 TIPIN SLC7A5 TGS1 SGPL1 PSMC3 SNU13 PCM1 RRP9 UBE2E1 RAB5B FBXO6 NAPRT PLA2G3 WDR73 TMEM11 QNG1 MORC2 CNOT7 NUP188 C1orf116 STK3 FOXM1 PKN2 CCT6A RANBP1 FEM1A POLE HACD2 ELF5 IQCN SERTAD4 PARP14 RHOD ELOVL6 PLK1 RXYLT1 MB ADGRF1 NDUFA9 TIGAR ESPL1
